Paper: PMC9258831
Gene lists read by software from the paper's tables and supplementary files (Rummagene). Names were converted to human gene symbols, whatever the organism studied; row order is not kept.

Column: pone.0270627.s002.xlsx-Planilha1-Unnamed_13
Caption: **S2 Table**  Characteristics of studies included in this systematic review and meta-analysis.(XLSX)  Click here for additional data file
Genes (48): ABO, ACE, ACE2, ADAMTS13, AGT, AGTR1, APOE, BSG, C3, CCR5, CD46, CFH, CFHR3, CFI, DDR1, DPP4, FPR1, FURIN, HLA-A, HLA-B, HLA-C, HLA-DPA1, HLA-DPB1, HLA-DQA1, HLA-DQB1, HLA-DRB1, HLA-DRB3, HLA-DRB4, HLA-DRB5, HLA-E, IFITM3, IFNL3, IGF2BP2, IL10, IL6, IRS1, KEAP1, KLRC2, MBL2, MERTK, PNPLA3, PRF1, RICTOR, THBD, TLL1, TMBIM4, TMPRSS2, TNFRSF13C
